Paper: PMC7859489
Gene lists read by software from the paper's tables and supplementary files (Rummagene). Names were converted to human gene symbols, whatever the organism studied; row order is not kept.

Column: fonc-10-568786.nxml--Unnamed_1
Caption: In this study, we also detected 25 missense variants **Table 2**  Showing the details of Variants of Uncertain Significance (VUS) found in the studyGeneBRIP1ATMBARD1BRCA1BRCA2RAD51C
Genes (6): ATM, BARD1, BRCA1, BRCA2, BRIP1, RAD51C
